Paper: PMC8488674 (part 2 of 4)
Source: Rummagene, which extracts columns of genes from supplementary tables. Genes are given as human symbols even where the study used another organism, and not in the table's order.

Column: pnas.2106770118.sd02.xlsx-Nephronophthisis-Number_of_enriched_lists_8
Genes (1889): AAR2, AASDH, AASS, ABCA3, ABCA5, ABCA8, ABCA9, ABCB6, ABCC1, ABCE1, ABCF3, ABCG1, ABCG2, ABHD11, ABHD18, ABHD3, ACAA2, ACACA, ACP5, ACSF3, ACTA1, ACTB, ACTG1, ACTR10, ACTR1A, ACTR1B, ACTR3B, ACYP1, ADAM22, ADCK1, ADCK2, ADCY6, ADGB, ADH1B, ADK, ADPGK, ADPRH, ADPRS, ADRA2A, ADRB1, AFMID, AGBL2, AGBL3, AGBL5, AGTPBP1, AHCY, AHI1, AK1, AK2, AK5, AK7, AK8, AK9, AKAP14, AKAP9, AKNA, AKR1B1, AKT2, ALB, ALDH18A1, ALDH1B1, ALG6, ALKAL2, ALKBH7, ALMS1, ANAPC10, ANK1, ANK2, ANK3, ANKAR, ANKEF1, ANKIB1, ANKMY1, ANKRD16, ANKRD17, ANKRD26, ANKRD42, ANKRD44, ANKRD45, ANKRD50, ANKRD53, ANKRD55, ANKRD60, ANKRD66, ANKRD9, ANKS1A, ANP32E, ANXA1, ANXA2, AOC2, AP2A2, AP2B1, AP4S1, APAF1, APH1B, ARF1, ARF3, ARF4, ARF6, ARFGAP2, ARFGEF1, ARHGAP27, ARHGAP5, ARID2, ARL11, ARL13B, ARL14EP, ARL2, ARL2BP, ARL3, ARL6, ARL8A, ARMC12, ARMC2, ARMC3, ARMC6, ARMC9, ARMH1, ARMH4, ARPC3, ASPSCR1, ASXL2, ATAD3A, ATAT1, ATP2A1, ATP2B3, ATP2C1, ATP2C2, ATP6V1C2, ATP7A, ATP8A2, ATP9B, ATXN7L1, AURKA, AURKC, AXDND1, AZIN2, B3GNT5, B4GALT3, B9D1, B9D2, BACE2, BAG2, BANP, BBOF1, BBS1, BBS12, BBS2, BBS4, BBS5, BBS7, BBS9, BCAS3, BCS1L, BDH1, BEND5, BICDL2, BMAL1, BORA, BRSK1, BRWD1, BSPRY, BTBD17, BTBD8, BTBD9, BTG3, C10orf53, C10orf67, C10orf88, C11orf16, C11orf65, C16orf46, C18orf54, C19orf44, C1orf53, C21orf58, C21orf91, C22orf15, C22orf23, C2CD3, C2orf42, C3, C4orf46, C6orf118, C6orf120, C7orf57, C8orf34, CABCOCO1, CABLES2, CACNA1C, CACNA1H, CALM1, CALM2, CALML3, CALML5, CALR, CALU, CAMK1D, CAMK2D, CAPN15, CAPN2, CAPN5, CAPRIN2, CAPS2, CAPSL, CARF, CARNMT1, CASZ1, CATIP, CAV1, CBARP, CBY1, CC2D2A, CCDC102A, CCDC110, CCDC112, CCDC121, CCDC127, CCDC13, CCDC138, CCDC14, CCDC142, CCDC146, CCDC148, CCDC15, CCDC150, CCDC157, CCDC158, CCDC160, CCDC166, CCDC169, CCDC17, CCDC170, CCDC171, CCDC175, CCDC177, CCDC18, CCDC180, CCDC181, CCDC184, CCDC191, CCDC24, CCDC27, CCDC30, CCDC33, CCDC34, CCDC39, CCDC40, CCDC42, CCDC47, CCDC57, CCDC60, CCDC61, CCDC63, CCDC66, CCDC74A, CCDC77, CCDC78, CCDC81, CCDC89, CCDC92, CCHCR1, CCNA1, CCNB2, CCNO, CCP110, CCSAP, CCT2, CCT3, CCT4, CCT5, CCT6A, CCT7, CCT8, CDADC1, CDC14A, CDC20B, CDC25A, CDC25B, CDC50B, CDHR4, CDIPT, CDK1, CDK20, CDK3, CDK5RAP2, CDK7, CDKAL1, CDKL1, CDKL2, CDKL4, CDKL5, CDKN1A, CEACAM19, CELF5, CEMIP2, CEP104, CEP112, CEP120, CEP126, CEP128, CEP131, CEP135, CEP15, CEP152, CEP162, CEP164, CEP170, CEP19, CEP192, CEP20, CEP250, CEP290, CEP295, CEP350, CEP41, CEP43, CEP44, CEP55, CEP57, CEP57L1, CEP63, CEP68, CEP70, CEP72, CEP76, CEP78, CEP83, CEP85, CEP85L, CEP89, CEP95, CEP97, CERKL, CES1, CETN1, CETN2, CETN3, CFAP100, CFAP107, CFAP119, CFAP126, CFAP141, CFAP157, CFAP161, CFAP184, CFAP20, CFAP206, CFAP20DC, CFAP210, CFAP221, CFAP251, CFAP263, CFAP276, CFAP298, CFAP299, CFAP300, CFAP36, CFAP410, CFAP418, CFAP43, CFAP44, CFAP45, CFAP46, CFAP47, CFAP52, CFAP53, CFAP54, CFAP57, CFAP58, CFAP61, CFAP65, CFAP68, CFAP69, CFAP70, CFAP73, CFAP74, CFAP77, CFAP91, CFAP95, CFAP96, CFAP97, CFAP97D1, CFC1B, CGNL1, CHAC2, CHCHD6, CHFR, CHIT1, CHL1, CHMP4B, CHMP5, CHP1, CHST8, CIBAR2, CIDEC, CIMAP1A, CIMAP2, CIMAP3, CIMIP1, CIMIP2B, CIMIP2C, CIMIP4, CIMIP5, CIMIP6, CIRBP, CIT, CKAP2, CKAP2L, CKAP5, CKB, CLASP1, CLBA1, CLHC1, CLIC3, CLIP1, CLMP, CLPB, CLPP, CLPTM1, CLVS2, CLXN, CMYA5, CNN3, CNNM2, CNOT4, CNOT6L, CNP, CNPY2, CNTLN, CNTRL, CNTROB, COA6, COG4, COG6, COIL, COL24A1, COMMD1, COMT, COPB2, COPS5, COPZ1, COQ5, COQ8A, CPA6, CPAP, CPEB1, CPEB3, CPLANE1, CPNE5, CPVL, CRISP2, CRMP1, CROCC, CRYZL1, CSE1L, CSNK1A1, CSNK1D, CSNK1G1, CSPP1, CTDSPL2, CUL2, CUX1, CWC27, CYB5A, CYB5B, CYB5D1, CYLD, CYP24A1, CYP26A1, CYP26C1, CYP2J2, CYP3A4, CYP4F8, CYP4V2, CYP51A1, CYRIB, DAAM1, DAGLA, DAGLB, DAW1, DBF4B, DBH, DCAF10, DCAF17, DCDC2, DCDC2B, DCHS1, DCLK1, DCTN1, DCTN2, DCTN3, DCTN4, DCTN5, DCTN6, DCUN1D1, DDI2, DDX49, DENND1A, DENND5B, DEPDC1B, DEPDC5, DERL2, DEUP1, DGKD, DGKE, DHX29, DHX30, DIABLO, DIAPH1, DIP2A, DIS3L2, DIXDC1, DLEC1, DLGAP4, DMPK, DNAAF1, DNAAF10, DNAAF11, DNAAF19, DNAAF2, DNAAF3, DNAAF4, DNAAF5, DNAAF6, DNAAF8, DNAAF9, DNAH1, DNAH10, DNAH17, DNAH2, DNAH6, DNAH7, DNAH8, DNAH9, DNAI1, DNAI2, DNAI3, DNAI4, DNAI7, DNAJA3, DNAJB11, DNAJB12, DNAJB13, DNAJB5, DNAJB9, DNAJC2, DNAJC24, DNAJC27, DNAJC7, DNAL1, DNAL4, DNALI1, DNHD1, DNM1, DNM1L, DNM2, DOC2A, DOCK7, DOP1A, DORIP1, DPY19L3, DPY30, DRC1, DRC10, DRC11, DRC12, DRC2, DRC3, DRC4, DRC5, DRC7, DRC8, DRC9, DRG1, DRG2, DSCC1, DUS3L, DUSP18, DUSP23, DUSP4, DYDC2, DYNC1H1, DYNC1I2, DYNC1LI1, DYNC1LI2, DYNC2H1, DYNC2I1, DYNC2I2, DYNC2LI1, DYNLL1, DYNLL2, DYNLRB1, DYNLRB2, DYNLT1, DYNLT2B, DYNLT5, DYRK3, DYRK4, DZANK1, DZIP1, DZIP1L, EBP, ECE2, EDC4, EDF1, EDRF1, EEF1A1, EEF1A2, EEF1AKMT2, EEF1D, EEF2, EFCAB10, EFCAB12, EFCAB5, EFCAB6, EFCAB7, EFHB, EFHC1, EFHC2, EHD2, EHMT2, EID2B, EID3, EIF2AK2, EIF2S2, EIF3B, EIF3L, EIF4E3, EIF4ENIF1, EIF4G1, EIF4G3, EIF4H, EIF5A2, EIF5B, ELMO2, ELMO3, ELOVL2, ELOVL4, ELOVL6, EML3, EML6, ENDOV, ENKD1, ENKUR, ENO4, ENOX1, ENTPD5, ENTPD7, ENY2, EPB41L2, EPHX1, EPS15L1, ERBIN, ERCC8, ERGIC3, ERICH3, ERO1A, ERP29, ESS2, ESYT3, ETFB, EVC2, EVI5, EXOC2, EXOSC3, EXT2, EXTL2, FAABTP, FADS3, FAIM, FAM114A2, FAM117B, FAM149A, FAM149B1, FAM161A, FAM161B, FAM169A, FAM174A, FAM177A1, FAM184A, FAM20C, FAM216A, FAM221A, FAM227A, FAM227B, FAM228B, FAM47E, FAM81B, FANK1, FARP2, FBF1, FBN1, FBXL13, FBXL2, FBXO15, FBXO16, FBXO36, FBXO43, FBXO6, FBXO8, FBXW10, FBXW11, FBXW7, FBXW9, FDXR, FERRY3, FGD3, FHDC1, FIRRM, FIS1, FKTN, FLACC1, FLII, FLNC, FMO2, FMR1, FOXJ1, FOXN4, FOXQ1, FPGS, FRA10AC1, FRMPD2, FSIP1, FUZ, G2E3, G3BP1, GADD45A, GAK, GALE, GART, GBF1, GCH1, GDA, GDAP1L1, GEMIN2, GET3, GFER, GFPT2, GGT6, GINS3, GIT2, GJB2, GLB1L, GLIPR2, GLOD4, GMPPA, GMPR, GNAS, GOLGA3, GOLT1B, GOSR1, GOSR2, GPALPP1, GPATCH1, GPATCH2, GPATCH2L, GPATCH8, GPD1L, GPR156, GPX4, GPX7, GRAMD1A, GRK4, GRPEL1, GSK3B, GSTCD, GUCY2F, GUK1, GYG1, GZF1, H3C14, HACD2, HAGH, HARS1, HAUS6, HCCS, HCN4, HDAC6, HDHD5, HEATR4, HEATR6, HELQ, HEPH, HERC4, HES1, HESX1, HMBOX1, HNRNPK, HOATZ, HOMER2, HSBP1, HSP90AA1, HSP90AB1, HSPA1L, HSPA4, HSPA4L, HSPA5, HSPA8, HSPA9, HSPB1, HSPD1, HSPE1, HSPH1, HTRA1, HUWE1, HYDIN, HYLS1, HYOU1, ICA1L, ICE2, IDE, IDH1, IDI1, IFIT1B, IFIT3, IFT122, IFT140, IFT172, IFT20, IFT22, IFT25, IFT27, IFT38, IFT43, IFT46, IFT52, IFT54, IFT56, IFT57, IFT70A, IFT74, IFT80, IFT81, IFT88, IFTAP, IL17RD, INCA1, INPP4A, INPP5E, INPP5J, INTS2, INTU, INVS, IPO5, IPO7, IQCB1, IQCC, IQCE, IQCH, IQCK, IQUB, IRAK1BP1, IRF4, ISYNA1, ITIH3, ITIH4, ITIH5, ITPR2, IVNS1ABP, JHY, JMY, KANSL1L, KATNAL1, KATNAL2, KATNB1, KATNIP, KBTBD6, KBTBD8, KCNA1, KCNA4, KCNB2, KCNH2, KCNJ18, KCNMB3, KCNRG, KDELR2, KIAA0513, KIAA0586, KIAA0753, KIAA1549L, KIAA1586, KIF12, KIF17, KIF18B, KIF19, KIF21A, KIF24, KIF27, KIF2A, KIF3A, KIF3B, KIF3C, KIF4A, KIF6, KIF7, KIF9, KIFAP3, KIFC3, KIN, KIT, KLC1, KLC2, KLF2, KLHDC3, KLHDC8A, KLHDC9, KLHL7, KMO, KPNA3, KPNA5, KPNA7, KRT1, KRT10, KRT2, KRT36, KRT5, KRT6A, KRT73, KRT76, KRT77, KRT78, KRT79, KYAT1, L2HGDH, L3MBTL1, LAMB1, LARGE2, LARP1B, LBR, LCA5, LCA5L, LDAH, LDHA, LDLRAD2, LEKR1, LGALSL, LGMN, LIAT1, LITAF, LKAAEAR1, LMBRD2, LMLN, LMNA, LMNTD1, LONP1, LOXHD1, LPAR3, LPCAT1, LPCAT4, LPIN2, LRGUK, LRIF1, LRP2BP, LRRC1, LRRC18, LRRC23, LRRC27, LRRC28, LRRC34, LRRC36, LRRC40, LRRC43, LRRC45, LRRC46, LRRC49, LRRC56, LRRC57, LRRC59, LRRC61, LRRC63, LRRC69, LRRC71, LRRC72, LRRC73, LRRC74A, LRRC8B, LRRC9, LRRCC1, LRRD1, LRRIQ1, LRRIQ4, LRTOMT, LSM11, LSS, LY6G5C, LYG1, LYRM7, LZTFL1, MACF1, MACROD1, MACROD2, MAD2L1, MAK, MAMSTR, MAN1B1, MAOA, MAP1S, MAP2, MAP2K1, MAP3K10, MAP3K11, MAP3K19, MAP3K20, MAP3K21, MAP3K7, MAP7D3, MAP9, MAPDA, MAPK15, MAPK4, MAPKBP1, MAPRE3, MARK4, MATCAP2, MBOAT2, MCIDAS, MCM4, MCTP1, MDH1B, MDN1, MEIG1, MEIS2, MEP1B, MEST, METTL13, METTL15, METTL4, METTL6, MFHAS1, MGA, MGLL, MIB1, MID1IP1, MIIP, MINDY1, MINDY4, MINPP1, MKS1, MMAB, MNS1, MOK, MORN1, MORN2, MORN3, MORN5, MPHOSPH9, MPV17L2, MRPL24, MRPL45, MRPL46, MRPS15, MRPS5, MSI2, MSRA, MSRB2, MTAP, MTHFR, MTHFSD, MTIF2, MTMR11, MTNAP1, MTR, MTRFR, MTUS2, MUC1, MXD3, MYB, MYBL2, MYCBP, MYCBP2, MYCBPAP, MYH9, MYO15A, MYO1B, MYO9A, MYPOP, MZT1, MZT2B, NAA30, NACA2, NAP1L1, NAPB, NCAPG2, NCLN, NCS1, NDE1, NDUFAF6, NDUFS4, NEDD1, NEK1, NEK11, NEK2, NEK4, NEK5, NEK7, NEK8, NELL2, NFE2L3, NFXL1, NIN, NIPAL1, NIT2, NKAP, NLE1, NLRC3, NLRP1, NLRP12, NME5, NME6, NME7, NME8, NME9, NOG, NOX5, NOXRED1, NPAT, NPHP1, NPHP3, NPHP4, NPHS2, NPLOC4, NPR2, NRDC, NRDE2, NRG4, NSL1, NSUN4, NSUN6, NSUN7, NUAK2, NUCLEOLIN, NUDCD1, NUDT14, NUDT5, NUDT6, NUDT9, NUP155, NXN, OBI1, ODAD1, ODAD2, ODAD3, ODAD4, ODF2, ODF2L, OFD1, OGDH, OGT, ORC4, OSBPL10, OSBPL1A, OSBPL3, OSCP1, OTUD5, OTUD6B, OXR1, OXSR1, P4HA2, P4HB, PA2G4, PACRG, PACRGL, PAFAH1B1, PAFAH2, PAK1, PAK1IP1, PAK2, PAK4, PAM16, PANK2, PAPOLG, PAQR5, PAQR8, PARP12, PARP6, PAX7, PAXIP1, PCLO, PCM1, PCNT, PCNX4, PCSK6, PDCL2, PDE12, PDE1A, PDE1C, PDE4DIP, PDE9A, PDHB, PDIA2, PDIA3, PDIA6, PDS5B, PEF1, PEX11A, PFDN4, PFKP, PFN4, PGBD2, PHC1, PHF14, PHGDH, PHLPP2, PHOSPHO2, PHTF1, PIBF1, PIDD1, PIERCE1, PIF1, PIH1D1, PIH1D2, PIN1, PIP5KL1, PKD2L1, PKM, PKNOX1, PLAC8, PLBD1, PLEC, PLEKHA3, PLK1, PLK4, PLPP4, PLS3, PNPLA1, POC1A, POC1B, POC5, POFUT2, POFUT3, POGLUT1, POGLUT2, POLG2, POLR1F, POLR3C, POMT2, POR, POSTN, PPCS, PPIB, PPIF, PPIL6, PPM1B, PPM1F, PPM1L, PPP1CB, PPP1R35, PPP1R42, PPP2CA, PPP2R1B, PPP2R3B, PPP2R3C, PPP4C, PPP4R4, PPTC7, PRDM10, PRDX2, PRDX3, PRDX4, PRIMPOL, PRKACA, PRKACB, PRKACG, PRKAR2A, PRKAR2B, PRKG2, PRMT1, PRMT5, PRMT9, PROCA1, PROM1, PROSER3, PRPF38B, PRPF39, PRPF40B, PRR18, PRSS3, PRX, PRXL2C, PSEN2, PSMB5, PSMC1, PSMD10, PSMD5, PSMD6, PSMD9, PTK2, PTPDC1, PTPN13, PTPN23, PTPRN, PTRH1, PURG, PXYLP1, QSER1, RAB10, RAB11A, RAB11B, RAB11FIP4, RAB13, RAB23, RAB28, RAB36, RAB3IP, RAB6A, RAB8A, RABAC1, RABEPK, RABL2B, RABL6, RALGAPA1, RANBP1, RANGAP1, RAP1GAP2, RBAK, RBL2, RBM45, RBM48, RBMXL3, RBPMS2, RCBTB1, RCBTB2, RCHY1, RDH12, RELCH, RETSAT, RFFL, RFX1, RFX2, RFX3, RFXAP, RGS12, RGS22, RGS9BP, RHPN1, RIBC1, RIBC2, RITA1, RLIM, RLN3, RNF121, RNF126, RNF14, RNF223, RNF25, RNF32, RNH1, RO60, ROPN1L, RP2, RPAP3, RPGRIP1L, RPL12, RPL14, RPL18, RPL23, RPL36A-HNRNPH2, RPL4, RPLP2, RPP30, RPS14, RPS6KA5, RSPH1, RSPH10B, RSPH10B2, RSPH14, RSPH3, RSPH4A, RSPH6A, RSPH9, RTCA, RTN3, RTTN, RUVBL1, RUVBL2, RWDD2A, RXFP1, S100A4, SAAL1, SACM1L, SAMD15, SANBR, SAP30L, SASS6, SAXO1, SAXO2, SAXO4, SAXO6, SAYSD1, SC5D, SCCPDH, SCLT1, SCN2A, SCN5A, SCN9A, SCRIB, SDCCAG8, SDHAF3, SEC14L1, SEC22A, SEC23A, SEC23B, SEC24B, SEC24C, SEC31A, SEC61A2, SEC61B, SEC61G, SELENOW, SEMA4F, SEPTIN7, SEPTIN9, SERAC1, SERBP1, SERP2, SERPINI1, SERTAD4, SETD3, SFI1, SFMBT1, SFR1, SGMS1, SGPP2, SGSM1, SHKBP1, SHMT2, SIL1, SIMC1, SIRT2, SIX2, SIX3, SKP1, SLAIN1, SLAIN2, SLC11A1, SLC11A2, SLC16A12, SLC17A5, SLC17A6, SLC24A3, SLC25A22, SLC25A32, SLC25A40, SLC25A48, SLC25A5, SLC26A5, SLC2A1, SLC2A10, SLC30A1, SLC35B1, SLC38A6, SLC44A3, SLC5A7, SLC61A1, SLC71A2, SLC7A2, SLC7A7, SLC8A1, SLF1, SLX1A, SMAP2, SMC1B, SMIM8, SMPX, SMURF2, SMYD4, SNAP25, SNAP91, SNAPC3, SNAPC4, SNTB2, SOCS5, SOX21, SOX7, SP7, SPA17, SPACA9, SPAG1, SPAG16, SPAG17, SPAG6, SPAG8, SPART, SPAST, SPATA13, SPATA17, SPATA18, SPATA33, SPATA4, SPATA45, SPATA6, SPATA6L, SPATA7, SPATS1, SPCS2, SPCS3, SPDYA, SPEF1, SPEF2, SPHK1, SPICE1, SPMAP1, SPMAP2L, SPMIP10, SPMIP2, SPMIP4, SPMIP6, SPMIP8, SPRING1, SPTLC1, SPTLC2, SPTLC3, SPTSSB, SRC, SRPK2, SSBP2, SSNA1, SSR1, SSTR5, SSX2IP, STAMBPL1, STIL, STIP1, STK10, STK33, STK36, STK38L, STKLD1, STMND1, STPG1, STPG4, STRADA, STUB1, STX10, STYK1, STYXL1, SUN2, SUPT3H, SURF1, SURF4, SUV39H2, SVEP1, SWT1, SYNCRIP, SYS1, SYT10, TAF4B, TAF5, TAMM41, TANGO2, TBATA, TBC1D19, TBC1D31, TBC1D32, TBCB, TBCC, TBCCD1, TBCD, TBCEL, TCEANC2, TCHP, TCP1, TCP11L1, TCP11L2, TCTN1, TCTN2, TCTN3, TDP1, TDP2, TDRD3, TDRKH, TDRP, TECR, TEKT1, TEKT2, TEKT3, TEKT4, TEKT5, TEX10, TEX26, TEX47, TEX9, THAP1, THAP5, THAP6, THAP9, THOP1, TIMCC, TIMM17A, TIMM22, TIMM44, TM4SF1, TM4SF18, TM9SF1, TM9SF4, TMBIM1, TMBIM6, TMED8, TMEM107, TMEM11, TMEM138, TMEM17, TMEM184A, TMEM190, TMEM216, TMEM218, TMEM230, TMEM231, TMEM237, TMEM238, TMEM53, TMEM67, TMEM80, TNNC2, TNRC6B, TOGARAM1, TOGARAM2, TOLLIP, TONSL, TOP3B, TPD52, TPGS1, TPGS2, TPI1, TRAF5, TRAP1, TRAPPC1, TRIM13, TRIM32, TRMT9B, TRPC3, TRPC5, TRPC7, TRPM2, TRPV1, TSC22D1, TSFM, TSGA10, TSNAXIP1, TTBK2, TTC12, TTC14, TTC16, TTC21A, TTC21B, TTC23, TTC23L, TTC24, TTC27, TTC29, TTC34, TTC39A, TTC5, TTC6, TTC8, TTC9C, TTLL1, TTLL10, TTLL11, TTLL13, TTLL3, TTLL4, TTLL5, TTLL6, TTLL7, TTLL9, TTN, TUB, TUBA1A, TUBA1B, TUBA1C, TUBA4A, TUBB, TUBB2A, TUBB2B, TUBB3, TUBB4B, TUBB6, TUBE1, TUBG1, TUBGCP2, TUBGCP3, TUBGCP4, TUBGCP5, TUBGCP6, TULP3, TXN, TXNDC9, TXNRD1, TYW5, UAP1L1, UBA5, UBA52, UBE2B, UBE2C, UBE2D4, UBE2I, UBE2J1, UBE2U, UBE2W, UBE4B, UBFD1, UBR4, UBXN10, UBXN11, UFD1, ULK4, UNC119, UNC119B, USH1G, USP14, USP2, USP21, USP3, USP42, VAMP7, VCP, VCPKMT, VIM, VPS13B, VPS28, VPS37A, VPS45, VPS4B, VPS50, VPS53, VSTM5, VWA3A, VWA3B, VWA5A, WARS1, WAS, WBP11, WDCP, WDPCP, WDR11, WDR19, WDR20, WDR31, WDR35, WDR38, WDR47, WDR48, WDR49, WDR5, WDR53, WDR54, WDR5B, WDR7, WDR88, WDR90, WDR97, WDSUB1, WEE2, WRAP73, WWOX, XPO5, XPO7, XRRA1, XYLT2, YAE1, YBEY, YES1, YJU2, YKT6, YOD1, YPEL1, YTHDF2, YWHAE, ZBBX, ZBED8L, ZBTB10, ZBTB18, ZBTB25, ZBTB26, ZBTB41, ZBTB49, ZC2HC1A, ZC2HC1C, ZC3H6, ZC3H8, ZCCHC24, ZCCHC7, ZCCHC8, ZCWPW1, ZDHHC1, ZDHHC11, ZDHHC17, ZDHHC2, ZDHHC23, ZFAND2B, ZFAND6, ZFP1, ZFP14, ZFP2, ZFP41, ZFP64, ZKSCAN4, ZKSCAN5, ZMYM1, ZMYM6, ZMYND10, ZMYND12, ZNF100, ZNF132, ZNF133, ZNF135, ZNF138, ZNF14, ZNF140, ZNF174, ZNF175, ZNF180, ZNF182, ZNF184, ZNF200, ZNF202, ZNF222, ZNF226, ZNF236, ZNF239, ZNF248, ZNF254, ZNF264, ZNF280C, ZNF300, ZNF329, ZNF334, ZNF345, ZNF346, ZNF354C, ZNF383, ZNF391, ZNF404, ZNF407, ZNF415, ZNF420, ZNF43, ZNF445, ZNF446, ZNF451, ZNF461, ZNF462, ZNF471, ZNF473, ZNF474, ZNF484, ZNF502, ZNF507, ZNF510, ZNF518B, ZNF529, ZNF540, ZNF543, ZNF544, ZNF546, ZNF549, ZNF551, ZNF563, ZNF567, ZNF569, ZNF570, ZNF582, ZNF585A, ZNF585B, ZNF597, ZNF599, ZNF605, ZNF606, ZNF610, ZNF614, ZNF623, ZNF653, ZNF721, ZNF780B, ZNF782, ZNF79, ZNF790, ZNF821, ZNF84, ZNF846, ZNF91, ZP3, ZSCAN21, ZSCAN29, ZSCAN32, ZSWIM3, ZWILCH
